Paper: PMC3046833
Source: Rummagene, which extracts columns of genes from supplementary tables. Genes are given as human symbols even where the study used another organism, and not in the table's order.

Column: 726.nxml--Gene_candidate_SNPs
Genes (5): CDKAL1, GAD2, PPARG, GIP, CYB5R4
